Paper: PMC12838878
Source: Rummagene, which extracts columns of genes from supplementary tables. Genes are given as human symbols even where the study used another organism, and not in the table's order.

Column: biomimetics-11-00052.nxml-Table_4-Function; biomimetics-11-00052.nxml-Table_5-Function
Genes (10): ATP5PF, F10, F11, F12, F2, F3, F5, F7, F8, F9
